Paper: PMC5974013
Source: Rummagene, which extracts columns of genes from supplementary tables. Genes are given as human symbols even where the study used another organism, and not in the table's order.

Column: 41431_2018_115_MOESM3_ESM.docx-0-Gene
Caption: which 89 are already published mostly in high ranking journals (Supplementary Table 2). For 4**3**  Genes with novel phenotypical associations identified by the NeurOmics consortium
Genes (26): AARS2 ALDH18A1 ANO10 BICD2 CAV3 CHKB CTNS DNMT1 DYNC1H1 ECEL1 GMPPB HSPB1 HSPB8 IGHMBP2 LRSAM1 MCM3AP MEGF10 MYH2 MYH7 NEB POLG2 PRUNE1 SLC25A46 STIM1 TPM2 TPM3

Column: 41431_2018_115_MOESM2_ESM.docx-0-Gene
Caption: 1, of which 89 are already published mostly in high ranking journals (Supplementary Table **2**)  Novel genes published by the NeurOmics consortium
Genes (55): ADGRG6 ALDH18A1 ATL3 B3GALNT2 B4GALNT1 BICD2 CACNA1G CACNA1S CAPN1 CHP1 COL12A1 CPT1C CRPPA CYC1 DNAJC3 DNMT3B ELOVL5 GBA2 GMPPB GRID2 HARS1 IBA57 INPP5K KCNA2 KIF1C KLHL40 KLHL41 LMOD3 MICU1 MSTO1 MTOR MYO9A PIEZO2 PNPLA6 POLR3A POMK POPDC1 PPA2 PYROXD1 REEP2 SCN11A SCN4A SIL1 SLC25A1 SLC5A7 SMCHD1 SPEG SPG11 SYNE1 SYT2 TMEM240 TOR1AIP1 VAMP1 WARS1 WWOX

Column: 41431_2018_115_MOESM5_ESM.docx-0-Gene
Caption: For the full list of the published novel disease genes, see the Supplementary Table **5**  Novel Genes published by the EURenOmics consortium
Genes (16): COQ8B DGKE EHHADH GREB1L INF2 LAGE3 NUP205 NUP93 OSGEP PBX1 SGPL1 SLC34A1 TP53RK TTC21B WDR73 XPO5
